Paper: PMC13535662
Source: Rummagene, which extracts columns of genes from supplementary tables. Genes are given as human symbols even where the study used another organism, and not in the table's order.

Column: v1.xml-Table_2-Gene
Genes (22): EEF1B2, RPL10A, RPL11, RPL12, RPL24, RPL27A, RPL3, RPL31, RPL32, RPL34, RPL35A, RPL37, RPL37A, RPL4, RPL6, RPS18, RPS25, RPS27A, RPS4X, RPS6, RPS7, RPS8
